Paper: PMC8043966
Source: Rummagene, which extracts columns of genes from supplementary tables. Genes are given as human symbols even where the study used another organism, and not in the table's order.

Column: v1.xml-Table_2-Gene_Symbol
Genes (43): AP2M1 PKP4 RGS9 H2AX RAB10 ABCA4 LIMA1 MAP7 PDE6A TPM3 KIF3B SPTA1 FLNA NEFH PDE6B BBS2 ANK3 HSPA5 TOP2B ACTC1 ARL6 GUCY2F MYH4 ACLY BBS9 TPM2 MYL1 DDX5 MYH1 ACTN4 LMNA MACF1 LIN7C ACTG1 RAB18 CAPZB GNAT2 ARPC2 MYO1F LMNB2 PRPH2 H2AZ1 PPIA
